Source: Rummagene, which extracts columns of genes from supplementary tables. Genes are given as human symbols even where the study used another organism, and not in the table's order.

Genes (1475): AANAT, ABCA3, ABHD13, ABHD15, ABLIM3, ABRAXAS2, ABTB1, ACE, ACLY, ACOT11, ACOT7, ACOT9, ACTR1B, ADAMTSL4, ADAR, ADD2, ADH5, ADHFE1, ADM, ADO, ADORA2A, ADPRM, AEBP2, AGFG2, AGO2, AGO4, AHCYL2, AIFM1, AKAP1, AKAP17A, AKAP5, AKIRIN1, AKR1E2, AKT3, ALDOA, ALG2, ALOX15, ALOX15B, AMN1, AMZ2, ANKFY1, ANKHD1-EIF4EBP3, ANKMY2, ANKRD33B, ANKRD46, ANKRD55, ANXA10, ANXA11, ANXA7, APEX2, APOBEC3A, APOBEC3D, APOBEC3F, APOBEC3G, APOL2, APOL3, APOL6, AQP11, ARAP2, AREL1, ARFGAP3, ARHGAP10, ARHGAP24, ARHGEF11, ARHGEF17, ARID2, ARID3B, ARK2N, ARL13B, ARL5B, ARPP19, ARRDC4, ASH1L, ATF3, ATF7IP, ATG101, ATG4D, ATP10A, ATP1B3, ATP2A2, ATP5F1B, ATXN7L1, ATXN7L3, AUH, AVL9, AZI2, B3GALNT1, B3GALNT2, B3GALT6, B4GALT5, BACE1, BACH1, BANP, BATF2, BATF3, BAZ1A, BAZ2A, BBS5, BCAP31, BCAR3, BCL2L1, BCL2L11, BCL7A, BCL7C, BCOR, BDP1, BEX3, BEX4, BICRA, BICRAL, BIN3, BIRC3, BLOC1S6, BLTP1, BLTP2, BLZF1, BMPR2, BOD1L1, BORCS6, BORCS8-MEF2B, BPGM, BPNT1, BRAF, BRD1, BRD10, BRD2, BRD4, BRWD3, BST2, BTAF1, BTBD9, BTN3A3, BUD13, BZW2, C14orf119, C17orf58, C1GALT1, C1orf159, C1orf52, C2CD3, C3orf18, C4orf33, CABIN1, CALCRL, CALM2, CAMK1D, CAMK1G, CAMTA2, CAPRIN1, CARD16, CARS1, CASC3, CASD1, CASP1, CASP5, CASP7, CASZ1, CBR3, CCAR1, CCAR2, CCDC126, CCDC174, CCDC186, CCDC28B, CCDC59, CCDC6, CCHCR1, CCL13, CCL17, CCL22, CCL23, CCL3, CCNG2, CCNH, CCNJ, CCNK, CCNL1, CCNT1, CCNT2, CCR2, CCR6, CCRL2, CD163, CD163L1, CD1A, CD1B, CD1C, CD200, CD200R1, CD300A, CD300E, CD74, CD83, CD86, CDC26, CDC37L1, CDC42EP3, CDK11B, CDK2, CDK2AP1, CDK9, CDKL5, CDKN1A, CDKN2D, CDR2, CEBPG, CELF2, CENATAC, CENPV, CEP120, CEP162, CEP170B, CEP68, CERS6, CETP, CFI, CFLAR, CGAS, CHCHD7, CHD1, CHD2, CHIC2, CHMP5, CHPF, CHRNB1, CHST2, CHTOP, CISH, CKAP5, CLASP2, CLCF1, CLCN5, CLDN12, CLDND1, CLEC16A, CLEC4A, CLEC4G, CLIC2, CLIP1, CLK1, CLK3, CLK4, CLNS1A, CLTA, CMPK2, CMTM6, CMTR1, CNOT10, CNOT3, CNOT4, CNRIP1, COG3, COMMD2, COPS2, COPS4, COX14, CPEB1, CPQ, CPSF7, CREBBP, CREBL2, CRH, CRIP1, CRNKL1, CRTC2, CRY1, CRYBB1, CRYZ, CSGALNACT2, CSNK1A1, CSNK1D, CSRNP1, CST7, CTBP2, CTDP1, CTLA4, CTNNAL1, CTNNBL1, CTPS1, CTSA, CTSB, CTSC, CWC22, CWC25, CXCL1, CXXC1, CYB5B, CYCS, CYP3A5, CYP7B1, CYREN, CYTH3, DAZAP2, DBF4B, DCAF15, DCAF6, DCP1A, DDX17, DDX42, DDX59, DDX60, DDX60L, DEDD2, DENND4A, DHRS11, DHX34, DHX38, DHX58, DHX8, DIMT1, DIP2B, DIPK1A, DISP1, DMPK, DNAJA1, DNAJB4, DNAJC21, DNAJC3, DNASE1L3, DNPEP, DOCK10, DOCK4, DPP9, DPYSL2, DRAM1, DRAP1, DTX3L, DUOX1, DUOXA1, DUSP1, DUSP18, DVL2, DYNC1I2, DYNLT1, DYRK1A, EBF1, ECE1, ECM1, EDRF1, EEA1, EED, EEF1D, EGFL7, EGLN2, EGLN3, EHD1, EHF, EHHADH, EHMT2, EI24, EIF2AK2, EIF3G, ELF2, ELF4, ELK4, ELL, ELL3, ELMO2, ELP2, EMC3, EMSY, ENSA, EOLA1, EOLA2, EP300, EPB41L2, EPC1, EPC2, EPN2, EPOP, EPS15, EPSTI1, ERAL1, ERBIN, ERGIC1, ERI1, ERMP1, ESPNL, ETHE1, ETV3, ETV7, EWSR1, EXD2, EXOC8, FABP3, FABP5, FADS2, FAH, FAM110A, FAM110B, FAM193A, FAM204A, FAM32A, FAM76B, FAM8A1, FANCL, FARP1, FARP2, FASN, FASTKD4, FBRS, FBXL20, FBXL4, FBXL6, FBXO38, FBXO46, FBXO6, FBXO7, FBXW7, FCER2, FCHSD1, FDFT1, FDPS, FEZ2, FHIP1B, FHIP2A, FIGNL1, FKBP11, FKBP9, FLOT1, FMR1, FNIP1, FOS, FOSL2, FOXJ3, FOXK1, FOXO1, FOXO3, FOXQ1, FRYL, FSCN1, FSD1L, FSTL1, FUBP1, FUT4, FYN, FYRD1, FZR1, G3BP2, G6PD, GAB1, GABBR1, GABRR2, GADD45A, GALNT18, GAS6, GATAD2B, GBA2, GBP5, GCH1, GCNT1, GCOM1, GCSAM, GDI1, GEMIN4, GFI1, GFPT1, GK, GLMP, GLOD4, GLT1D1, GMEB1, GMEB2, GMFB, GMIP, GMPR, GNG12, GNG5, GNL3, GNPTAB, GOLGA2, GOLM1, GON4L, GPATCH2, GPATCH8, GPBP1, GPBP1L1, GPR108, GPS2, GPX4, GRIK1, GRIPAP1, GRK3, GRK5, GRSF1, GSAP, GSE1, GSS, GSTCD, GSTP1, GTF2A2, GTF2B, GTF3C5, GTPBP1, GTPBP2, GYG1, H2AC25, H3-3A, H3-3B, H4C8, H6PD, HABP4, HACD1, HAGH, HAPSTR1, HAUS2, HDAC2, HECA, HECTD3, HECTD4, HELB, HELZ2, HEMK1, HERC5, HERC6, HES4, HES6, HESX1, HEXIM1, HIF1A, HIGD2A, HLA-A, HLA-B, HLA-C, HLA-DPA1, HLA-DPB1, HLA-DQA1, HLA-DQA2, HLA-DQB1, HLA-DQB2, HLA-DRA, HLA-DRB1, HLA-E, HLA-F, HMG20B, HMGCS1, HMGN3, HMOX2, HMSD, HNRNPH2, HNRNPH3, HNRNPL, HNRNPR, HNRNPUL2, HOMER2, HPRT1, HSD11B1, HSD17B14, HSDL1, HSPA4, HYAL3, HYCC2, HYLS1, ID2, IDO1, IER2, IER3, IER3IP1, IFFO2, IFI16, IFI35, IFI44, IFI44L, IFI6, IFIH1, IFIT1, IFIT2, IFIT3, IFIT5, IFITM1, IFITM2, IFITM3, IFTAP, IGF1R, IGSF3, IK, IKBIP, IKZF5, IL10, IL1B, IL1RN, IL21R, IL24, IL27RA, IL32, IL36G, IL6, IL6ST, IMPACT, ING3, ING4, INPP5A, INSL3, IP6K1, IP6K2, IPCEF1, IRAK2, IRAK3, IRF2, IRF4, IRF7, IRF9, ISG15, ISG20, ISY1, ISYNA1, ITGA1, ITGA11, ITGAL, ITGB5, ITGB8, ITPK1, ITPRIPL1, ITPRIPL2, IZUMO4, JAG1, JCAD, JPT1, KANSL1, KAT2B, KAT6A, KATNIP, KBTBD2, KCNK6, KCTD17, KDELR1, KDM2B, KDM5A, KHDRBS1, KIAA0319L, KIAA1671, KIAA1958, KIF16B, KIF2A, KLF13, KLF5, KLF6, KLHL42, KMT2C, KMT2E, KMT5B, KRAS, KYNU, LAMC1, LAMP3, LATS2, LCOR, LCORL, LEMD3, LILRA1, LILRB1, LILRB2, LILRB3, LILRB5, LIMK2, LMAN1, LMBR1L, LONRF1, LRPPRC, LRRC32, LRRC42, LRRC61, LRRFIP1, LRRK1, LSM14A, LSS, LTV1, LUZP1, LY6E, LY75, LYPD3, LZTS2, MAD2L1BP, MAFG, MAFK, MAGED1, MAGOH, MAML1, MAN2A1, MANEAL, MAOA, MAP2K3, MAP2K6, MAP3K14, MAP3K20, MAP7D1, MAPK11, MAPK13, MAPK7, MAPKAPK2, MAPKAPK5, MAPKBP1, MARCHF6, MARCHF9, MARF1, MARK2, MARK4, MASTL, MAT2A, MAT2B, MAU2, MBD1, MBD6, MBOAT2, MBOAT7, MCCC2, MCM5, MCUR1, MDH1, MDK, MDM4, ME2, MEAF6, MECP2, MED12, MED13L, MED25, MED26, MED30, MED6, MEF2D, MEGF8, MELTF, MFN1, MFSD12, MFSD2A, MICB, MIDN, MIGA2, MINK1, MIOS, MLANA, MLKL, MMP25, MMP9, MOCOS, MORC3, MORN2, MOV10, MPV17L2, MREG, MRPL34, MRPL46, MRPS27, MSL1, MSL2, MSL3, MTF1, MTHFD1, MTHFD2, MTHFD2L, MTHFSD, MTMR11, MTMR12, MTMR2, MTMR3, MTMR4, MTMR9, MTO1, MVB12B, MX1, MX2, MXD1, MYBPC3, MYL6B, MYL9, MYO18A, MYO1F, MYO5A, MYO7A, N4BP2L2, NAA25, NAAA, NAB1, NADK, NAGPA, NAPA, NBPF10, NBPF14, NBPF15, NCBP3, NCEH1, NCOA1, NCOA2, NCOA6, NCOA7, NCOR2, NDFIP2, NDUFA1, NDUFB5, NECAP1, NECTIN1, NELFA, NELFB, NET1, NETO2, NFIL3, NIBAN1, NID1, NINJ1, NIPBL, NIT2, NLRC5, NLRX1, NMD3, NMI, NNT, NOSIP, NPTN, NR2C2, NR4A1, NR4A3, NRDC, NRF1, NSD3, NT5C3A, NUAK2, NUDT4, NUDT9, NUP153, OAS1, OAS2, OAS3, OASL, OGFOD1, OGFR, OPTN, ORAI1, ORAI2, ORMDL3, OSBPL3, P4HA1, P4HA2, PABIR3, PABPC1, PACS1, PAFAH1B1, PAG1, PAIP2, PALLD, PAN3, PAOX, PAPOLG, PARP10, PARP11, PARP12, PARP14, PARP9, PATL1, PBX2, PBXIP1, PCGF3, PCGF5, PCIF1, PCNX4, PDCD1LG2, PDE6G, PDE7A, PDHB, PDZD11, PELI2, PELP1, PEX2, PFDN4, PGM1, PGS1, PHF1, PHF11, PHF2, PHF20L1, PHF8, PHLDB3, PHLPP1, PHLPP2, PHYH, PI4K2A, PI4K2B, PIAS2, PIAS4, PIK3R5, PIM1, PITRM1, PKD2, PLAA, PLAGL2, PLD3, PLEKHA1, PLEKHA5, PLEKHG2, PLOD1, PLOD3, PLPP1, PLSCR1, PML, PMPCB, PMS1, PNPLA8, PNPT1, PNRC2, POFUT2, POGLUT1, POLDIP2, POLR1H, POLR3D, POLRMT, POMGNT2, POU2F1, PPFIBP1, PPFIBP2, PPM1A, PPM1K, PPM1L, PPME1, PPP1R14A, PPP1R15A, PPP1R16B, PPP1R7, PPP2R2A, PPP2R2D, PPP4R3A, PPP6C, PPP6R3, PRAG1, PRDM10, PRDM2, PRDX4, PRELID3A, PREP, PRKAG2, PRKAR2B, PRKD2, PRKD3, PRKG1, PRKRA, PRLR, PRMT1, PROSER1, PROSER3, PRPF38A, PRPS1, PRRG4, PSEN1, PSMB8, PSMB9, PSME3IP1, PSPC1, PTBP2, PTCRA, PTGES2, PTGS2, PTP4A1, PTPRC, PTPRM, PTX3, PUS10, PXYLP1, PYM1, PYROXD1, QPCT, QPRT, R3HCC1L, R3HDM2, RAB12, RAB28, RAB30, RAB33A, RAB38, RAB3GAP1, RAB3IL1, RAB8A, RABEPK, RABGAP1, RABGEF1, RABIF, RAD23B, RAD9A, RALGAPB, RAMP1, RASAL2, RASGRP3, RASSF5, RB1CC1, RBBP6, RBCK1, RBM10, RBM23, RBM26, RBM33, RBM47, RBM48, RBM5, RBM7, RBMX2, RBPJ, RC3H1, RDH5, REC8, REEP3, REEP5, REL, REPIN1, RESF1, RFX1, RFX3, RFXAP, RGL1, RGS1, RHOF, RHOH, RICTOR, RIGI, RIN2, RING1, RIPK1, RLIM, RMI2, RND3, RNF122, RNF138, RNF144B, RNF169, RNF19A, RNF19B, RNF2, RNF213, RNF31, RNF32, RNF41, RNH1, ROR1, RP2, RPAP3, RPGRIP1, RPL4, RPS27L, RRN3, RRP1B, RRS1, RSAD2, RSPH9, RSRC2, RTCA, RTCB, RTN4, RTP4, RUBCN, RUNX2, RWDD2B, S100A12, S100P, SAFB, SAMD10, SAMD4B, SAMD9, SAMD9L, SAP30BP, SARS2, SAT1, SAXO6, SBDS, SCAPER, SCARB1, SCCPDH, SCIMP, SCLT1, SCLY, SDF2, SEC62, SECTM1, SELPLG, SEMA7A, SENP2, SEPHS1, SEPSECS, SERINC1, SERPINB7, SERPINB9, SERPING1, SERPINH1, SESN3, SESTD1, SET, SETD1B, SETD5, SETMAR, SF3A1, SFR1, SFRP4, SFSWAP, SH2B2, SHC4, SHFL, SHISA5, SHKBP1, SHPK, SIAH1, SIGLEC1, SINHCAF, SIRAL1, SIRT1, SKIL, SLAMF7, SLC16A7, SLC24A3, SLC25A12, SLC25A14, SLC25A25, SLC25A28, SLC25A35, SLC25A45, SLC25A53, SLC26A5, SLC29A1, SLC30A4, SLC30A5, SLC35F5, SLC37A3, SLC39A6, SLC43A2, SLC4A2, SLC4A5, SLC66A2, SLC7A11, SLC9A8, SLC9A9, SLCO4A1, SLFN5, SLU7, SMARCAL1, SMARCC1, SMARCE1, SMC5, SMCR8, SMIM14, SMIM15, SMU1, SNRK, SNTB1, SNX24, SNX3, SNX8, SNX9, SOCS2, SOCS3, SOCS4, SON, SOS2, SP1, SP100, SP110, SP140, SP140L, SP2, SP3, SP4, SPART, SPATA1, SPATA2L, SPEN, SPHK1, SPINT1, SPINT2, SPRED2, SPRTN, SRC, SRCAP, SREBF1, SREBF2, SRGAP2, SRPK2, SRSF4, SRSF8, SSB, SSH2, SSH3, ST13, ST3GAL1, ST3GAL2, ST8SIA6, STAG1, STAG2, STAMBPL1, STARD7, STAT1, STAT2, STAT5A, STBD1, STIM2, STK35, STK39, STK4, STRBP, STRN4, STX11, STX12, STX17, SUGP1, SULF2, SUOX, SUZ12, SVIP, SWT1, SYMPK, SYNGAP1, SYNGR2, SYNGR3, SYNJ2BP, SYNPO, SYNPO2, SZT2, TAC4, TACO1, TAF1B, TAMALIN, TAP1, TAP2, TASL, TBC1D13, TBC1D16, TBC1D30, TBC1D4, TBL1X, TBPL1, TCEAL3, TCEAL9, TCF20, TCF3, TDG, TDRD7, TECPR2, TEDC1, TENT4A, TENT4B, TENT5A, TET2, TFCP2, TGFA, TGM2, THBS1, TIAM1, TIAM2, TIMM17A, TINF2, TLE4, TLK2, TMCC2, TMCO6, TMEM102, TMEM120B, TMEM131L, TMEM167B, TMEM184C, TMEM229B, TMEM234, TMEM26, TMEM266, TMEM267, TMEM273, TMEM37, TMEM39A, TMEM43, TMEM53, TMEM62, TMEM87B, TMF1, TMPRSS13, TMSB10, TMT1A, TMTC3, TNFAIP8, TNFRSF11A, TNFRSF18, TNFRSF1B, TNFRSF4, TNFRSF8, TNFSF10, TNFSF13B, TNIP3, TNK2, TNKS2, TOMM34, TOP3B, TOPBP1, TOR1B, TOX4, TP53BP1, TPR, TPRN, TRAF3IP3, TRAF7, TRAP1, TRAPPC8, TREX1, TRIB2, TRIM14, TRIM21, TRIM22, TRIM25, TRIM26, TRIM33, TRIM34, TRIM38, TRIM39, TRIM46, TRIM5, TRIM56, TRIM6-TRIM34, TRIM62, TRPC4AP, TRPV1, TRRAP, TSC22D2, TSKU, TSLIG3B, TSPAN31, TSPYL2, TTC31, TTC33, TTC9C, TTF1, TTL, TTYH2, TUBA1A, TUFT1, TUT4, TUT7, TWF1, TXLNA, TXN, U2AF1, UAP1, UBA7, UBALD2, UBAP2L, UBASH3B, UBB, UBC, UBE2D3, UBE2F, UBE2L6, UBE2S, UBQLN2, UBQLN4, UBXN8, UIMC1, UNC13D, UNC93B1, UPF2, UPRT, UQCRC1, USF3, USP15, USP18, USP25, USP4, USP42, USP53, VAMP2, VAPA, VCPIP1, VCPKMT, VKORC1, VMP1, VPS18, VPS26A, VPS37A, VPS4B, VRK2, VRK3, VSIG4, VWCE, WAS, WASHC4, WBP11, WDFY1, WDFY4, WDR19, WDR20, WDR36, WDR86, WHR1, WIPF2, WNT5A, WNT5B, WTAP, WWC3, WWP2, XAF1, XRCC5, XRCC6, XRN1, XRN2, XXYLT1, YJU2B, YME1L1, YPEL5, YTHDC1, YWHAQ, YY1AP1, ZBED5, ZBP1, ZBTB17, ZBTB20, ZBTB22, ZBTB38, ZBTB46, ZC3H11A, ZC3H12A, ZC3H12C, ZC3H18, ZC3H3, ZC3HAV1, ZCCHC2, ZCCHC3, ZDHHC16, ZDHHC18, ZDHHC21, ZDHHC4, ZEB2, ZER1, ZFAND2B, ZFAND3, ZFP36, ZFP69, ZFYVE1, ZFYVE27, ZG16B, ZHX2, ZKSCAN4, ZMYM5, ZMYM6, ZNF107, ZNF142, ZNF143, ZNF146, ZNF175, ZNF211, ZNF212, ZNF230, ZNF24, ZNF260, ZNF276, ZNF277, ZNF317, ZNF333, ZNF350, ZNF366, ZNF384, ZNF407, ZNF410, ZNF417, ZNF430, ZNF44, ZNF496, ZNF513, ZNF587, ZNF589, ZNF611, ZNF620, ZNF621, ZNF646, ZNF655, ZNF675, ZNF684, ZNF687, ZNF708, ZNF737, ZNF776, ZNFX1, ZNRF2, ZSCAN32, ZSWIM4, ZSWIM8, ZWILCH, ZXDC
Column: NIHMS1686914-supplement-Table_S1.xlsx-CL1_8-Gene
Caption: studies, we identified genes regulated in a TLR-specific manner in all 3 cell types (**Tables S1**)

Genes (86): ACLY, AKT3, ASH1L, AZI2, BACH1, BATF3, BCL2L11, BICRA, BRD1, BRD2, BRD4, CCL17, CCL22, CCR6, CD300E, CD83, CD86, CLCF1, CREBBP, CRTC2, CRY1, DCAF15, DRAM1, DUSP1, EGLN2, EP300, FASN, FBXW7, FDFT1, FLOT1, FOXO1, FOXO3, HDAC2, HIF1A, HMGCS1, ID2, IL21R, IRAK2, IRAK3, IRF4, KDM5A, LAMP3, LILRB1, LSM14A, MAML1, MAPK7, MARCHF9, MECP2, MMP9, MTHFD2, NCOR2, NFIL3, NR4A1, NR4A3, NRF1, PGS1, PHF2, PHF8, PLSCR1, PPM1A, PPP1R15A, PRDM2, PSPC1, PTBP2, RC3H1, REL, S100A12, SDF2, SETD1B, SIRT1, SOCS2, SOCS3, SOCS4, SREBF1, SREBF2, STAT5A, STBD1, STX12, TET2, TNFRSF18, TNFRSF1B, TRIM39, VPS37A, ZCCHC3, ZEB2, ZHX2
Column: NIHMS1686914-supplement-Table_S4.xlsx-Sheet1-Feature_ID
Caption: represent lineage-specific responses, irrespective of the type of TLR stimulation (Figures 1B and S2C; **Table S4**)

Genes (34): ACP5, ADA2, ADISSP, ANPEP, APOBEC3C, BLVRB, CAT, CD302, CD44, CRTAP, EBI3, ERP29, FAM78A, FES, HIPK2, HLA-DMB, ICAM1, IL7R, KCNN4, MGST2, MT1F, NECTIN2, PLBD1, PNMA1, PRCP, PYCARD, RNF166, S100A4, SEMA4B, SH3PXD2B, SLC37A2, TRIB1, VDR, ZFP36L2
Column: NIHMS1686914-supplement-Table_S3.xlsx-Table_S3-TLR2
Caption: or commonly induced in monocytes, MDMs, and MDDCs by all TLR stimulations (Figure 1B; **Table S3**)

Genes (374): ABCC3, ABHD2, ABTB2, ACP5, ADISSP, ADORA3, AGRN, AHCY, AHNAK, AIF1, AKR1A1, ANPEP, AP1B1, AP1S2, AP2A2, AP2S1, APBB1IP, APEH, APRT, AQP9, ARHGAP4, ARHGAP9, ARHGDIB, ARID5A, ATP5F1D, ATP5MC1, ATP5MC3, ATP5PB, ATP6AP2, ATP6V0A1, B4GALT1, BANF1, BASP1, BCKDHA, BCL2A1, BCL3, BHLHE40, BLVRB, BMAL2, BTG1, BTG3, C1orf122, C1orf162, C5orf15, CALHM2, CALU, CAMK1, CASP3, CAT, CCL7, CCNY, CCR7, CD274, CD302, CD33, CD36, CD4, CD44, CD80, CDC42EP2, CDK2AP2, CEBPA, CFB, CHCHD10, CHST7, CLEC10A, CLEC7A, CLN6, CNPY3, COPS3, COTL1, COXFA4L3, CPVL, CRTAP, CRYL1, CSF2RB, CUL1, CUTA, CYBRD1, CYFIP1, CYRIA, DAP, DAPP1, DCXR, DEF6, DEXI, DNMT1, DNPH1, DOCK2, DOK2, DTX2, DUS1L, DUSP23, DUSP5, EDEM1, EEF1B2, EEF1G, EIF3B, EIF3C, EIF3K, EIF3L, EIF4B, EIF4EBP1, ESYT1, EVI2B, EVL, FAM20A, FAM78A, FARSA, FBL, FBP1, FES, FH, FIS1, FLI1, FNDC3B, FTH1, GADD45B, GAS7, GASK1B, GATD3, GGA2, GLIPR1, GNPDA1, GPD2, GPR132, GPX1, GRAMD1A, GRAMD4, GRINA, GSTK1, GTF3A, H1-0, H2AC18, H2AC19, H2AC20, H2AC6, HLA-DMA, HLA-DMB, HLX, HNRNPAB, HPCAL1, HSD17B10, HSPA5, ICAM1, IDH2, IL2RA, IL4I1, IL7R, IMPDH2, IRF1, JAK3, JUNB, KCNAB2, KIAA0930, LAP3, LDLR, LILRB4, LPCAT2, LRP10, LRP12, LSM4, LSM7, LST1, LYN, MACROH2A1, MAF, MAP3K3, MAZ, MCL1, MCOLN1, MCOLN2, MFNG, MGST2, MKNK1, MLEC, MRPL12, MRPL23, MRPL3, MRPS15, MRPS34, MRPS7, MS4A6A, MSANTD3, MSC, MT1E, MT1F, MT1X, MT2A, MYO1E, MYO1G, NAA10, NDUFA10, NDUFB9, NDUFS3, NDUFS6, NDUFS7, NDUFS8, NDUFV1, NECTIN2, NFKB2, NFKBIA, NISCH, NME1-NME2, NRROS, OSTC, OXA1L, PA2G4, PABPC4, PAK1, PARL, PARVG, PCM1, PCNX1, PDIA4, PDIA6, PEPD, PFKFB3, PHB1, PIM3, PLA2G15, PLBD1, PLCB2, PLCG2, PNKD, PNRC1, POLE3, POLE4, POLR2L, PPM1F, PPP1R14B, PPP1R15B, PPT1, PRCP, PRNP, PRPF19, PSME2, PTGIR, PTPN1, PTPN18, PTPN2, PYCARD, RAB32, RAB8B, RANBP1, RAPGEF2, RCBTB2, REEP4, RELA, RELB, REX1BD, RFTN1, RGS10, RHBDF2, RIPK2, RNASE6, RNF166, RPL10A, RPL13, RPL15, RPL17, RPL18A, RPL22, RPL23, RPL23A, RPL26, RPL27, RPL27A, RPL29, RPL3, RPL32, RPL35, RPL36A, RPL5, RPL6, RPL7, RPL7A, RPL8, RPL9, RPLP0, RPS10, RPS12, RPS13, RPS14, RPS15A, RPS17, RPS18, RPS2, RPS23, RPS24, RPS3A, RPS4X, RPS5, RPS6, RPS8, RPSA, RXRA, S100A4, SAMSN1, SBNO2, SCAMP2, SCP2, SDC4, SDF2L1, SELENOH, SEMA3C, SEMA4B, SGK1, SH3BGRL3, SHMT2, SLAMF1, SLC25A5, SLC29A3, SLC2A6, SLC31A2, SLC37A2, SLC38A6, SLC38A7, SLC39A8, SLC41A2, SLC46A3, SNU13, SNX29, SNX5, SOD2, SPPL2A, SRGN, SSRP1, STAB1, STAT3, STAT4, STX10, SULT1A1, SUMF1, SYK, TACC3, TANK, TBXAS1, TECR, TIMP2, TIPE2, TLR4, TM6SF1, TMC6, TMED10, TMEM147, TNFAIP3, TNIP1, TOMM22, TP53INP2, TPCN1, TPST2, TRADD, TRAF1, TRAPPC2L, TRIP10, TSPO, TXN2, TXNDC5, TXNIP, TYMP, UBE2G2, UBE2Z, UGCG, UQCRH, VAMP8, VAT1, VEGFB, WARS1, WDR81, WWP1, YBX1, YWHAH, ZFP36L2
Column: NIHMS1686914-supplement-Table_S3.xlsx-Table_S3-TLR4
Caption: or commonly induced in monocytes, MDMs, and MDDCs by all TLR stimulations (Figure 1B; **Table S3**)

Genes (253): ABCC3, ABHD2, ACSL1, ADAM8, ADGRE1, ADISSP, AHCY, AHNAK, AKR1A1, AP1B1, APEH, APEX1, APRT, ATP2B1, ATP5F1D, ATP5MC1, ATP5MC3, ATP5PB, B4GALT1, BANF1, BASP1, BLVRB, C1orf162, C5orf15, CAMK1, CARD9, CAT, CCL7, CCL8, CCNY, CD302, CD33, CD38, CD4, CD80, CDC42EP2, CDK2AP2, CEBPA, CHCHD10, CLN6, CNPY3, COPS3, COTL1, CPVL, CRTAP, CSF2RB, CTSL, CYBRD1, DAP, DDIT4, DEXI, DNPH1, DOCK2, DOK2, DUS1L, DUSP23, EBI3, EEF1B2, EEF1G, EIF3B, EIF3C, EIF3K, EIF3L, EIF4B, ETS2, FAM20A, FAM78A, FARSA, FBL, FES, FH, FIS1, FLI1, FNDC3B, FNIP2, FTH1, GATD3, GGA2, GLIPR1, GPD2, GPX1, GRINA, GSTK1, GTF3A, H1-0, H2AC18, H2AC19, H2AC20, HCST, HLA-DMA, HLA-DMB, HNRNPAB, HSD17B10, HSPE1, IGSF6, IL7R, IMPDH2, KCNAB2, LDLR, LILRA5, LILRB4, LIMD2, LPCAT2, LRP10, LRP12, LSM4, LSM7, LST1, LYN, MARCKS, MAZ, MCL1, MFNG, MGST2, MLEC, MMP14, MMP19, MRPL12, MRPL23, MRPL3, MRPS34, MRPS7, MT2A, MYO1G, NAA10, NAMPT, NDUFA10, NDUFS3, NDUFS6, NDUFS7, NDUFS8, NDUFV1, NECTIN2, NME1-NME2, OSTC, OTUD1, OXA1L, PA2G4, PABPC4, PAK1, PARL, PARP1, PCNX1, PDIA4, PFKFB3, PHB1, PLBD1, PLCB2, PLXDC2, PNKD, POLE3, POLE4, POLR2L, PPM1F, PPT1, PRCP, PRPF19, PTPN18, PYCARD, RAB13, RAB8B, RANBP1, REEP4, RELA, REX1BD, RGS10, RHBDF2, RNASE6, RNF166, RPL10A, RPL13, RPL15, RPL17, RPL18A, RPL22, RPL23, RPL23A, RPL26, RPL27, RPL27A, RPL29, RPL3, RPL32, RPL35, RPL36A, RPL5, RPL6, RPL7, RPL7A, RPL8, RPL9, RPLP0, RPS10, RPS12, RPS13, RPS14, RPS15A, RPS17, RPS18, RPS2, RPS23, RPS24, RPS3A, RPS4X, RPS5, RPS6, RPS8, RPSA, S100A4, SAMSN1, SCP2, SELENOH, SEMA4B, SH3BGRL3, SH3PXD2B, SHMT2, SLC25A5, SLC31A2, SLC39A8, SLC41A2, SLC46A3, SMIM3, SNU13, SNX29, SNX5, SOD2, SRGN, SSRP1, ST14, STAT3, STX10, TANK, TECR, TIMP1, TIPE2, TLR2, TM6SF1, TMED10, TMEM147, TOMM22, TPCN1, TRAPPC2L, TRIB1, TXN2, TXNDC5, TYMP, UBE2G2, UGCG, UQCRH, VAMP8, VMA22, WDR81, YBX1
Column: NIHMS1686914-supplement-Table_S3.xlsx-Table_S3-TLR7
Caption: or commonly induced in monocytes, MDMs, and MDDCs by all TLR stimulations (Figure 1B; **Table S3**)

Genes (347): ABCC3, ABHD2, ABTB2, ACP5, ACSL1, ADA2, ADCY7, ADISSP, AGRN, AHCY, AIF1, AKR1A1, ALDH3B1, ANKLE2, ANPEP, ANXA4, AP1B1, AP1S2, APOBEC3C, APRT, ARHGAP17, ARHGAP4, ARHGAP9, ARHGDIB, ARHGEF6, ARRDC3, ASAH1, ATG16L2, ATP5F1A, ATP5F1D, ATP5MC1, ATP5MC2, ATP5MC3, ATP5PB, ATP6AP2, BANF1, BASP1, BATF, BCL3, BLVRB, BTK, C1QTNF1, C1orf122, C1orf162, CA12, CAMK1, CASP3, CCL5, CD274, CD302, CD33, CD36, CD4, CD44, CD68, CD80, CD84, CDK5RAP3, CEBPA, CFB, CHCHD10, CIAO2A, CKLF, CLEC7A, CLN6, CNPY3, COMT, COTL1, COXFA4L3, CPVL, CRTAP, CRYL1, CTSL, CUTA, CXCL3, CXCL8, CYFIP1, CYP1B1, CYP27B1, CYTIP, DAP, DDIT4, DEF6, DEXI, DNAJB6, DNAJC10, DNPH1, DOCK2, DOK1, DOK2, DUSP23, DUSP5, EBI3, ECHS1, EIF3K, ELK1, ELL2, ERP29, EVI2B, EVL, FAM20A, FAM78A, FBP1, FES, FHOD1, FIS1, FKBP1A, FLI1, FNDC3B, FPR3, FTH1, FUCA2, FXYD5, GAA, GADD45B, GALM, GATD3, GGA2, GIMAP4, GLIPR1, GMFG, GNPDA1, GPR132, GPX1, GRAMD1A, GRINA, GRN, GSN, GSTK1, GTF3A, GUSB, H2AC18, H2AC19, HCK, HCST, HEXA, HEXB, HIPK2, HK3, HLA-DMA, HLA-DMB, HLX, HNRNPAB, ICAM1, IDH2, IFFO1, IGFLR1, IGSF6, IL15RA, IL18BP, IL2RA, IL7R, INHBA, INSIG1, IRF2BP2, ITGB2, ITM2B, JAK3, KCNAB2, LAMTOR2, LAMTOR4, LDLR, LGALS9, LIMK1, LIPA, LPCAT2, LRP10, LRP12, LRPAP1, LSM10, LSM4, LSP1, LST1, LY86, LY96, LYN, MAN2B1, MAP3K3, MAP3K8, MARCKS, MAZ, MCOLN1, MFNG, MFSD1, MGST2, MLEC, MMP14, MPC1, MPEG1, MPP1, MRPL3, MRPS34, MS4A6A, MSANTD3, MSC, MT1E, MT1F, MT1G, MT1H, MT1M, MT1X, MT2A, MYO1G, MYOF, N4BP1, NAGA, NAGK, NAMPT, NDRG1, NDUFB2, NDUFS3, NDUFS7, NDUFV1, NECTIN2, NFAM1, NFKB2, NRROS, NUDT3, OXA1L, PABPC4, PAK1, PAPSS2, PARVG, PCNX1, PDIA4, PDIA6, PECAM1, PEPD, PFKFB3, PIK3AP1, PIK3CD, PIM2, PIM3, PLA2G15, PLBD1, PLCB2, PLXDC2, PNMA1, PNRC1, POLE3, POLE4, PPA1, PPM1F, PPM1M, PPP1R15B, PPT1, PRCP, PTGIR, PTGS1, PTPN1, PTPN18, PTPN2, PYCARD, RAB8B, RASSF4, RCC2, REEP4, RENBP, REX1BD, RHBDF2, RIPK2, RNASE6, RNASET2, RNF130, RNF166, RPL18A, RPL22, RPL36A, RPS3A, RXRA, RYBP, S100A4, S100A6, S100A9, SAMHD1, SAMSN1, SASH3, SBNO2, SCP2, SCPEP1, SEMA4B, SH3BGRL3, SH3PXD2B, SIDT2, SLAMF1, SLC25A5, SLC29A3, SLC37A2, SLC38A6, SLC39A8, SLC41A2, SLC46A3, SLC66A3, SLC8B1, SLFN11, SMARCA2, SNX29, SNX5, SOD2, ST14, STAT3, STX10, SUCLG1, SULT1A1, TACC3, TANK, TBXAS1, TECR, TEX264, TGIF1, TICAM1, TIMP1, TIMP2, TIPE2, TLR2, TLR4, TM6SF1, TMC6, TMED10, TMED3, TMEM109, TMEM147, TNIP1, TOR3A, TP53INP2, TPCN1, TRAF1, TRAPPC2L, TREM2, TRIB1, TRIP10, TSPAN4, TSPO, TTC7A, TXN2, TXNDC5, UBXN11, UGCG, UPP1, UQCR10, VAMP8, VASH1, WDR81, WWP1, ZDHHC7, ZFP36L2, ZNF385A
Column: NIHMS1686914-supplement-Table_S3.xlsx-Table_S3-TLR7_8
Caption: or commonly induced in monocytes, MDMs, and MDDCs by all TLR stimulations (Figure 1B; **Table S3**)

Paper: PMC8300000
